Gene lists read by software from the paper's tables and supplementary files (Rummagene). Names were converted to human gene symbols, whatever the organism studied; row order is not kept.

Genes (8): ABCA5, ANK2, ATRN, EDNRB, FGFR3, GPR158, GRM1, MCTP1
Column: JGP_201912390.nxml--Gene_name
Caption: females are pooled, but all measurements segregated by sex are given in Tables 1, **2**  Proteins expressed in Purkinje cells with sequence homology to the β4 peptideScn4bFGF14-1aMCTP1GPR158FGFR3GRM1ABCA5EDNRBATRNANK2

Paper: PMC6829560
